Paper: PMC9548179
Gene lists read by software from the paper's tables and supplementary files (Rummagene). Names were converted to human gene symbols, whatever the organism studied; row order is not kept.

Column: 11658_2022_390_MOESM3_ESM.xlsx-02_DEG_NC_sh_sh-HighExp-Exosomal_DNAJB11_promotes_the_development_of_pancreatic_cancer_by_modulating_EGFR_MAPK_pathway
Caption: conducted after DNAJB11 knockdown. On analysis, a total of 24,760 expressed genes were detected, 8**3**  Additional file 3: Table S3. A complete list of all genes identified in the transcriptome sequencing
Genes (689): AADAT, ABCA1, ABL2, ACKR3, ACOT9, ACSL1, ACSL3, ADM, ADTRP, AGAP6, AGO2, AGO4, AGPAT4, AGR2, AK8, AKIRIN2, AKNA, ALG2, ALMS1, ALOXE3, AMD1, AMDHD1, AMH, AMMECR1, AMOTL2, ANG, ANGPTL2, ANGPTL4, ANKRD12, ANKRD18A, ANKRD36B, ANXA5, AOC2, AOC3, AREG, ARF4, ARHGAP42, ARID3A, ARID3B, ARL13B, ARL14EPL, ARL4D, ARLN, ARMCX3, ARMCX5, ARRDC3, ARRDC4, ARSB, ASB1, ASIC3, ATF3, ATG2A, ATG4A, ATP13A3, ATP2B1, ATP6V1B2, AVPI1, AZI2, B3GNT5, BACC1, BATF2, BCL2L11, BCOR, BET1L, BEX2, BEX5, BHLHA15, BLOC1S3, BRD1, BTG1, BZW1, C12orf57, C1QL4, C20orf204, C6orf52, C7orf57, C9orf72, C9orf85, CACNA1A, CACNG8, CALML6, CAMTA2, CAPRIN2, CASP3, CATSPERG, CCDC122, CCDC15, CCDC163, CCDC17, CCDC71L, CCL20, CCN2, CCNJ, CD163L1, CD68, CDCP1, CDH15, CDK11B, CDK2AP2, CDK6, CDKN2D, CEACAM19, CEBPB, CEBPD, CEP95, CHIC2, CHMP1B, CHMP4C, CHTOP, CIART, CIRBP, CITED2, CITED4, CLCN6, CLDN15, CLEC18B, CMTR2, CNBP, COA7, COG3, COL13A1, CPEB2, CPEB3, CREB5, CREM, CRY2, CSRNP1, CTSK, CTSL, CUBN, CXCL1, CXCL2, CXCL3, CXCL5, CXCL8, CYP20A1, CYP2D6, DAD1, DCLK1, DDX6, DEFB1, DHRS7, DIP2B, DLX1, DLX2, DMGDH, DNAJA4, DNAJB2, DNAJB9, DNAJC25, DNHD1, DPH3, DRAM1, DTD1, DTX3, DUSP1, DUSP10, DYRK2, EEF1AKMT4, EGR1, EGR2, EGR4, EID2, EIF1, EIF1B, EIF2AK3, EIF5A2, ELL, ELL2, ELOVL7, EMD, ENC1, ENTPD7, EOGT, EPC1, EREG, ERFE, ERN1, ERVK3-1, ETS1, ETS2, EVA1A, EVI5, EXOC6B, FAM114A2, FAM43A, FAM50A, FAU, FBXL13, FBXW4, FCMR, FGFR1, FHIT, FICD, FIP1L1, FKBP11, FLNA, FOSL1, FOXA3, FOXC1, FOXD1, FOXL1, FRAT2, FRMD6, FTH1, FUT4, G0S2, GABARAPL1, GABPB2, GABRE, GADD45A, GADD45B, GARIN1A, GARRE1, GAS6, GATA6, GEMIN8, GJB3, GJB5, GK, GMEB1, GMEB2, GMPPB, GNG5, GOLGA3, GORAB, GOSR2, GOT1, GPCPD1, GPR157, GPR39, GPRASP1, GREB1L, GRK4, GTF2IRD2B, GTPBP2, GZF1, H1-10, H1-4, H2AC6, H3-3B, H6PD, HAPSTR1, HAS3, HDAC6, HES4, HES6, HEY1, HID1, HIVEP1, HIVEP2, HLA-B, HM13, HMGA2, HMGB3, HMGCS1, HNRNPH2, HNRNPH3, HOXA2, HOXA3, HOXB9, HPX, HSD17B3, HSPA5, HYI, HYOU1, ID2, IDI1, IER2, IER5, IER5L, IFFO2, IGFN1, IL1R1, IL1RAP, IL32, IL33R, ING3, INSIG1, INTS6L, IRAK3, IRF2BP2, IRF7, ITPKA, ITPRIP, JAK2, JARID2, JMJD6, JUN, JUNB, KATNA1, KBTBD8, KCNG1, KCNJ14, KDM6B, KDM7A, KIF13A, KLC2, KLC3, KLF10, KLF11, KLF13, KLF4, KLF5, KLF6, KLF7, KLHDC1, KLHL15, KLHL20, KLHL21, KLHL24, KLHL29, KLHL30, KNDC1, KRT10, LACC1, LAMB3, LAMP3, LARP6, LASP1NB, LBX2, LCAT, LCN2, LIG3, LMCD1, LONRF1, LRRC59, LRRC8E, LTBP1, LVRN, LYPD3, LYRM9, LZTFL1, MAD1L1, MAFF, MAMLD1, MAP1LC3A, MAP1LC3B, MAPK13, MAPK1IP1L, MAPK8IP1, MARCKS, MATK, MBOAT2, MC1R, MCL1, MDFI, MEAK7, MED31, MEIS3, MELTF, METTL14, MFSD12, MGAT1, MGAT5B, MIS12, MKNK2, MLF1, MLXIPL, MMD, MNT, MOB3B, MPC1, MPLKIP, MPZL3, MSS51, MT1E, MT1F, MT1G, MT1M, MT1X, MT2A, MTMR6, MVD, MXD1, MYDGF, MYO15B, MYOM1, N4BP2, N4BP3, NATD1, NAV2, NBPF20, NCF1, NDRG1, NECTIN1, NGDN, NID1, NKAP, NKX3-1, NLRP1, NMNAT2, NOCT, NPC1, NPW, NR1D1, NR2E3, NRARP, NRAS, NRF1, NT5E, NTAQ1, NUDT4, NUP62CL, NXF1, NXNL2, NXPH4, OARD1, ODAD1, ODC1, OLAH, ORMDL2, OSTC, OSTM1, OTUD1, OXTR, P4HB, PANX2, PAQR5, PAQR6, PARG, PARP6, PBDC1, PCDHGA6, PECR, PELI1, PER1, PER3, PEX39, PGBD1, PGM3, PHETA2, PHF1, PHF7, PHLDA1, PHLDB3, PIGA, PITHD1, PKNOX1, PLEKHG4, PLEKHN1, PLGRKT, PLIN2, PLPP5, PLXNA3, PMP22, PNPLA8, PNRC1, PNRC2, POGZ, POLR2A, POLR2K, POLR3D, PORCN, POU2F2, POU6F1, PPP1R13L, PPP1R15A, PPP1R15B, PPP1R1C, PPP2R5B, PRKAB2, PRKAG2, PRKCE, PRPF38A, PRPH, PRSS53, PSMB7, PTK7, PTP4A1, PTPDC1, PTPN12, PURB, PYROXD1, QRICH2, QSOX1, RAB1A, RAB31, RAB3IL1, RAE1, RALGAPA1, RASSF8, RBCK1, RBM4, RBM41, RELB, RELL1, RFX8, RGPD2, RIOK3, RIT1, RND1, RNF113A, RNF227, ROBO3, RPL10, RPL28, RPL36AL, RRAGA, RTL8A, RTTN, RUNX1, RUNX2, S100A14, S100A2, S100A6, S100P, SALL4, SAMD4A, SAT1, SATB2, SBDS, SDE2, SDF2L1, SEC11C, SEC23B, SEC61B, SEC61G, SELENOK, SELENOM, SERP1, SERPINB8, SERPINB9, SERTAD1, SETX, SF3B6, SGK1, SGPP1, SGTA, SGTB, SH2D5, SHANK2, SHLD1, SIRT1, SLC13A3, SLC19A2, SLC22A14, SLC22A3, SLC22A4, SLC25A37, SLC26A2, SLC31A2, SLC35B1, SLC36A1, SLC3A2, SLC43A1, SMIM13, SMIM26, SMPD1, SNAI1, SNAI2, SND1, SNIP1, SOCS2, SOWAHC, SP4, SPATA2L, SPHK1, SPTBN5, SPX, SRA1, SRBD1, SREK1IP1, SRP54, SRPRA, SSR3, SSUH2, STX5, SUN3, SWT1, SYT7, TAF13, TAFA2, TAGLN, TAS2R5, TBC1D12, TBC1D3L, TBCCD1, TBX19, TBX3, TC2N, TCEANC, TEX30, TGFBR1, TGFBR3L, THBD, THUMPD2, TIFA, TIMP1, TLE3, TMA7, TMC6, TMED5, TMEM121, TMEM156, TMEM158, TMEM168, TMEM187, TMEM236, TMIE, TMSB10, TNC, TNFRSF10D, TNFRSF12A, TNNT1, TP53INP2, TP53RK, TRIB1, TRIB3, TRIM27, TRIM33, TRIM45, TRIM5, TRMT10A, TRPV1, TSC22D1, TSPAN13, TSPYL2, TSSC4, TTC32, TUBB2A, TVP23C, TVP23C-CDRT4, TXNDC15, TXNIP, TXNL4B, TYMP, UAP1, UBE2B, UBLCP1, UFM1, UNKL, UPF3B, UPP1, UQCC4, UQCRHL, USP36, USP53, VIM, VKORC1, WDFY2, WHR1, WIPI1, XPC, YAF2, YJEFN3, YJU2B, YKT6, YOD1, YPEL5, YWHAZ, ZBTB10, ZBTB49, ZBTB8A, ZC3H12A, ZC3H8, ZDHHC11, ZFAND4, ZFAND5, ZFP36L1, ZMAT1, ZMIZ1, ZNF134, ZNF136, ZNF143, ZNF212, ZNF222, ZNF266, ZNF274, ZNF333, ZNF398, ZNF432, ZNF441, ZNF460, ZNF561, ZNF562, ZNF621, ZNF622, ZNF669, ZNF697, ZNF746, ZNF778, ZNF783, ZNF805, ZNF836, ZNF841, ZSCAN9, ZSWIM6, ZXDA

Column: 11658_2022_390_MOESM3_ESM.xlsx-03_DEG_NC_sh_sh-LowExp-Exosomal_DNAJB11_promotes_the_development_of_pancreatic_cancer_by_modulating_EGFR_MAPK_pathway
Genes (1420): ABCA2, ABCC2, ABCC4, ABCC5, ABCC6, ABCG2, ABHD17A, ABHD2, ABHD6, ACADS, ACADSB, ACE2, ACKR4, ACLY, ACO2, ACOT7, ACOX1, ACOX2, ACP6, ACSF2, ACTN4, ACTR6, ADA, ADAM19, ADAM9, ADAMTS15, ADAP1, ADCY6, ADD3, ADGRF1, ADGRG1, ADGRL1, ADI1, ADISSP, ADRA1B, ADRB2, AFG2A, AGBL5, AGFG2, AGK, AGL, AGMAT, AGO1, AGPAT3, AIG1, AK3, AK7, AKAP19, AKIP1, AKR1B10, AKR1C1, AKR1C3, AKR1C4, AKR7A2, AKR7A3, AKR7L, ALAD, ALDH18A1, ALDH1A1, ALDH2, ALDH3A1, ALDH3A2, ALDH5A1, ALDH7A1, ALKBH6, ALKBH8, ALPG, ALPP, AMACR, AMOTL1, AMPD2, ANK3, ANKEF1, ANKRD16, ANKRD39, ANO1, ANO7, ANXA10, ANXA13, ANXA4, ANXA9, AOAH, AOC1, AP1B1, AP1S3, APAF1, APLP1, APOBEC1, APOBEC3C, APOBEC3G, APOL1, APOL3, APOL6, APP, AQP3, AQP7, ARHGAP18, ARHGEF10L, ARHGEF39, ARHGEF40, ARL14, ARMC6, ARRB1, ARRDC1, ARSJ, ARTN, ASAH1, ASL, ASS1, ATAD1, ATG16L2, ATP13A2, ATP5F1D, ATP6V0E2, ATP8A1, ATP8B1, ATP8B3, ATPAF2, AURKB, AXIN2, B2M, B4GAT1, BACE2, BBS9, BCAM, BCAT2, BCKDHB, BCL11B, BCL2L14, BCO2, BDH1, BDH2, BDKRB2, BDNF, BEX3, BICDL1, BID, BIRC3, BIRC5, BIRC7, BMI1, BMP4, BMP7, BOLA3, BOP1, BRD8, BRI3BP, BRIP1, BRMS1L, BRSK2, BSCL2, BTD, BTNL9, BUB1, C11orf52, C15orf62, C16orf86, C17orf100, C1GALT1C1, C1QTNF1, C1QTNF12, C1QTNF6, C1orf53, C20orf96, C2CD2, C2CD5, C2orf72, C3, C4BPB, C5AR1, CA12, CA9, CABP1, CACNB3, CALHM2, CALHM3, CALML4, CAMK2G, CAP2, CAPG, CAPN5, CARHSP1, CARNS1, CASTOR2, CAT, CAVIN2, CBX7, CC2D1A, CC2D2A, CCDC102A, CCDC134, CCDC148, CCDC198, CCDC34, CCDC61, CCDC74A, CCDC88C, CCHCR1, CCL15, CCN6, CCNA2, CCNB1, CCND3, CCNE1, CCNJL, CD109, CD320, CD46, CD55, CD74, CD82, CDC42EP5, CDC45, CDC7, CDCA3, CDCA7, CDCA7L, CDH3, CDHR3, CDK18, CDK2AP1, CDKL1, CDKN2C, CDON, CDS1, CDX2, CEACAM5, CEACAM6, CEMIP2, CENPF, CENPM, CENPS, CENPU, CENPX, CEP131, CEP152, CEP41, CEP55, CEP70, CFB, CFI, CFL1, CGN, CGREF1, CHCHD6, CHD1L, CHD4, CHEK2, CHID1, CHML, CHMP2B, CHN2, CHRNA5, CHST2, CHST4, CIDEC, CISD3, CIT, CKMT1A, CKMT1B, CLDN2, CLDN3, CLIC3, CLRN3, CLSTN1, CLU, CLYBL, CMBL, CNFN, CNKSR3, CNN3, CNNM1, CNTNAP3, COBL, COBLL1, COL18A1, COL5A2, COL6A1, COL7A1, COL9A3, COPG2, COPS6, COQ2, COQ3, CORO1A, CORO2A, CORO6, COX11, COX15, CPVL, CRACDL, CREB3L1, CRIM1, CRIP1, CRIP2, CRISPLD2, CRYM, CRYZL2P-SEC16B, CSF1, CSTF2, CTSD, CTSH, CTSS, CTXN1, CXCL16, CXXC5, CYB5A, CYB5B, CYP27C1, CYP2B6, CYP2S1, CYP3A7, CYP4F12, CYTIP, DAB2, DAB2IP, DACT1, DAXX, DBF4B, DBI, DCTN3, DCTPP1, DDAH1, DDC, DDX11, DDX60, DECR2, DENND2B, DEPTOR, DGAT2, DGLUCY, DHCR24, DHCR7, DHFR, DHRS13, DHX58, DISP1, DKK1, DLAT, DLG3, DLG4, DLGAP5, DMTN, DMXL2, DNA2, DNAAF11, DNAH3, DNAJB11, DNASE2, DNMBP, DNPH1, DNTTIP1, DOK4, DPCD, DPEP1, DPP3, DPP4, DPYSL2, DRD2, DSCC1, DST, DTYMK, DUOXA2, DUSP14, DUSP19, DUSP9, DYNC2LI1, EAF2, EDAR, EEF1A2, EEPD1, EFL1, EFNA2, EFNA4, EFNB1, EGFLAM, EHHADH, EHMT2, EIPR1, ELAVL1, ELF3, ELFN2, ELMO3, EMB, EMC10, EME2, ENDOD1, ENOSF1, ENPP1, ENPP4, ENTPD8, ENTREP3, EPCAM, EPHA4, EPHX1, EPHX2, EPPK1, ERBB2, ERBB3, ERMAP, ERMP1, ESAM, ESCO2, ESPL1, ETFB, ETV4, ETV6, EVPL, EXOC3L4, F2RL1, F5, FABP2, FABP3, FABP4, FABP5, FADS2, FAM111A, FAM111B, FAM162A, FAM168A, FAM185A, FAM20C, FAM216A, FAM221A, FAM234A, FAM234B, FAM53B, FAM81A, FANCB, FANCI, FANK1, FAR2, FARS2, FAS, FASN, FASTKD1, FASTKD3, FAT1, FAXDC2, FBP1, FBXO32, FBXO34, FBXO41, FBXO44, FCGBP, FCSK, FDFT1, FECH, FEZ2, FGF19, FGFR3, FGFR4, FGL1, FHOD3, FIG4, FIGNL1, FKBP9, FLOT2, FMN1, FMO5, FNDC10, FOLR1, FOXA1, FOXL2, FOXL2NB, FOXM1, FOXP1, FOXQ1, FPGS, FRMD3, FRRS1, FUCA1, FUT2, FXYD3, FYCO1, G6PC3, G6PD, GAL3ST1, GALC, GALM, GALNT10, GALNT5, GALNT6, GAREM1, GARNL3, GASK1B, GATB, GATM, GBP1, GCAT, GCDH, GCHFR, GCNT3, GCOM1, GDA, GDPD5, GGT1, GIMAP2, GINS1, GJA3, GJB1, GJB2, GLB1L2, GLCCI1, GLTPD2, GLYCTK, GM2A, GMCL1, GMNN, GNE, GNG11, GOLGA7B, GOLM1, GPA33, GPD1, GPER1, GPI, GPR153, GPR160, GPX2, GRAMD1B, GRAMD4, GSDMB, GSDMD, GSN, GSTK1, GSTM4, GSTP1, GYS1, HACL2, HADH, HAUS5, HCAR1, HCFC1, HDAC1, HDAC9, HELLS, HEPH, HERC5, HERC6, HFE, HHLA2, HINT2, HIP1R, HLTF, HMBS, HMGN3, HMGN5, HMOX1, HNF1A, HOXA13, HOXB13, HOXC12, HPDL, HPSE, HR, HRCT1, HS3ST3B1, HSD17B2, HSH2D, HSPA12A, HSPB1, HSPG2, HTR1D, HTRA1, ICAM2, ICAM3, ID1, IDH2, IFI27, IFI30, IFI44, IFI6, IFIH1, IFIT1, IFIT2, IFIT3, IFNGR1, IFT172, IFT70A, IFT81, IGFBP2, IGFBP4, IGSF9, IKBKE, IL15, IL15RA, IL18, IL1B, IL1RAPL1, IL20RA, IL37, INPP4B, IPO8, IQCE, ISG15, ITGA10, ITGA5, ITGAV, ITGB6, ITGB8, ITGBL1, ITM2C, ITPR1, IVD, IVNS1ABP, JAG2, JMJD8, JPH1, JPH2, JUP, KALRN, KAT14, KATNB1, KCNAB2, KCNC4, KCNH2, KCNQ3, KCTD17, KCTD3, KCTD6, KDF1, KDM1A, KHK, KIF15, KIF18A, KIF20A, KIF3C, KIF4A, KIFC1, KITLG, KLHDC7B, KLHL3, KLK10, KLK11, KLK6, KLK7, KLK8, KMO, KNOP1, KNSTRN, KNTC1, KPNA7, KRT16, KRT18, KRT7, KRT8, KRT80, L2HGDH, LAD1, LAMB2, LBH, LCN12, LDHD, LFNG, LGALS2, LGALS3, LGALS3BP, LGALS9, LGMN, LGR4, LGR5, LGR6, LHPP, LIG1, LIMCH1, LIMK1, LIMS2, LIPA, LMBRD2, LMNB1, LMNB2, LMO4, LOXL4, LPAR6, LPCAT4, LPGAT1, LPIN3, LRP1, LRP8, LRRC1, LRRC45, LRRC66, LRRCC1, LUM, LXN, LY6E, LYRM1, LYSMD2, LYZ, MACIR, MAGEF1, MALL, MAML2, MAN1A1, MAN2A2, MAN2B2, MANEA, MANSC1, MAOB, MAPK3, MAPRE3, MARCKSL1, MAST2, MATR3, MB, MCAT, MCCC1, MCCC2, MCF2L, MCM10, MCM3, MCRIP2, MDFIC, MDH1, ME1, MEIS1, MELK, MERTK, METRN, METTL26, MEX3A, MFGE8, MGAM2, MGAT5, MGST2, MINDY4, MIPEP, MKI67, MMAB, MMP1, MMP11, MMP15, MMP28, MMP7, MMS22L, MNX1, MOSPD3, MPG, MPI, MPND, MPZL2, MR1, MRAP2, MROH6, MRPL1, MRPL12, MRPL4, MRPL46, MRPL9, MRPS34, MRPS35, MRPS6, MRPS9, MSH2, MSI2, MSLN, MSRB1, MT-ND6, MTFMT, MTFR2, MTHFD1, MTMR1, MTMR4, MTX1, MUC1, MUC13, MUC4, MUC5B, MVB12B, MXRA7, MXRA8, MYBL2, MYH14, MYH15, MYLK, MYO6, MYOF, MYOM3, MYORG, MYPOP, MYZAP, NAA40, NAGPA, NAPRT, NAXE, NBL1, NCAPG, NCAPG2, NCAPH, NCS1, NDC1, NDC80, NDRG4, NDUFA13, NDUFAF8, NDUFB10, NDUFB7, NDUFS8, NEIL3, NEK2, NES, NEURL3, NHERF1, NHERF4, NINJ1, NIPAL3, NIPSNAP1, NMB, NME1, NME4, NMT2, NMUR2, NNT, NOG, NPAS2, NPNT, NPR2, NR0B2, NR1H3, NR1I2, NRCAM, NREP, NRGN, NSMCE1, NT5DC4, NTHL1, NTN4, NTRK2, NUBPL, NUDC, NUDT1, NUDT12, NUDT18, NUDT8, NUP107, NUP205, NUP210, OAS1, OAS2, OAS3, OASL, OBSL1, OGFOD3, ONECUT3, OPN3, ORAI2, ORC1, OSBPL1A, OSBPL7, OSGEPL1, OTULINL, OVOL1, P2RY2, PABIR2, PABPC4, PADI1, PADI2, PAFAH1B3, PAG1, PAK6, PALLD, PAM, PANK1, PAPSS1, PAPSS2, PAQR8, PARD6A, PARP1, PARP4, PARP9, PARPBP, PARVA, PBK, PBX1, PBXIP1, PCDH1, PCDH7, PCDHGB2, PCOLCE2, PCSK5, PCSK6, PCSK7, PCSK9, PCYT2, PDE3B, PDE9A, PDGFB, PDHB, PDZK1IP1, PEMT, PERP, PFAS, PFKL, PFKM, PFKP, PHACTR3, PHB1, PHLDB1, PHPT1, PI3, PICK1, PIGU, PIK3AP1, PIK3IP1, PIK3R1, PIK3R2, PIK3R3, PIM1, PIM2, PIMREG, PIP5K1B, PIR, PITPNM3, PKDCC, PKIB, PLA2G15, PLA2R1, PLAAT3, PLAAT4, PLAT, PLAU, PLB1, PLBD1, PLCE1, PLCH1, PLEKHA7, PLEKHG1, PLEKHG6, PLK1, PLS1, PLSCR4, PLXNB1, PLXNB2, PMAIP1, PMEL, PML, PNPLA6, PNPLA7, PNPO, POC1B, PODXL, POF1B, POFUT1, POLD1, POLQ, POLR3B, POLR3K, POMT1, POP5, POU2F3, PPARG, PPARGC1B, PPFIBP2, PPIH, PPIP5K2, PPL, PPM1L, PPM1M, PPM1N, PPP1R14D, PPP1R1B, PPP2R2C, PRDX3, PRELID2, PRH1, PRICKLE1, PRIM2, PRKACB, PRMT1, PROS1, PRPS2, PRR15, PRR29, PRR5L, PRRX2, PRSS23, PRSS51, PRXL2A, PRXL2B, PSCA, PSD4, PSMB10, PSMB3, PSMB6, PSMB8, PSME1, PSPH, PSRC1, PTGDS, PTGES, PTGIS, PTPN6, PTPRJ, PTRHD1, PXK, PXMP2, PYCARD, PYROXD2, RAB11FIP4, RAB15, RAB17, RAB26, RAB29, RAB40B, RAB7B, RAC3, RACGAP1, RAD51AP1, RAD54B, RAD54L, RALGAPA2, RAMP1, RANBP1, RAP1GAP, RAPGEF4, RAPGEF5, RAPGEFL1, RARRES1, RASD2, RASL11A, RASL12, RBBP9, RBL1, RBM24, RBM45, RBP4, RBPMS2, RCOR2, RDH5, RECQL4, REEP6, REG4, RETREG1, RFC2, RFLNA, RFX2, RFX5, RFXANK, RGCC, RGL1, RGS19, RGS9, RHBDL1, RHOU, RHPN1, RIDA, RIGI, RILP, RIN2, RIN3, RIPK4, RIPOR3, RITA1, RMND5A, RNASEH2C, RNF128, RNF20, RNF208, RNF8, RNPEP, ROR1, RPE, RPP40, RPS6KA1, RRM1, RRM2, RSPH1, RTP4, RWDD2B, S100A4, SACK1D, SACK1E, SAMD10, SAMD12, SAMD9, SAMD9L, SAMHD1, SAMM50, SAPCD2, SARS2, SCARB1, SCCPDH, SCFD2, SCIN, SCNN1A, SCP2, SCRN2, SDHAF3, SEC14L4, SECTM1, SELENBP1, SELPLG, SEMA3A, SEMA3C, SEMA4G, SEPTIN1, SEPTIN6, SERINC5, SGK2, SGO2, SGSM2, SH2B3, SH3BGRL, SH3BGRL2, SH3BP1, SH3PXD2A, SH3RF2, SH3TC2, SHISA4, SHISAL1, SHMT1, SHROOM1, SHROOM3, SIAE, SIGMAR1, SIRT7, SKP2, SLC12A2, SLC12A9, SLC15A1, SLC16A5, SLC17A5, SLC19A1, SLC1A1, SLC1A7, SLC20A1, SLC25A1, SLC25A10, SLC25A23, SLC26A3, SLC29A1, SLC29A2, SLC2A6, SLC30A10, SLC33A2, SLC35D3, SLC35G1, SLC37A1, SLC37A2, SLC37A4, SLC39A11, SLC39A8, SLC44A3, SLC44A4, SLC45A3, SLC46A1, SLC47A2, SLC4A11, SLC4A3, SLC5A3, SLC68A1, SLC6A20, SLC6A6, SLC9A2, SLC9A7, SLCO4A1, SLFN12, SLFN13, SLX1A, SMAD6, SMARCC2, SMARCD3, SMC3, SMIM1, SMIM22, SMIM3, SMKR1, SMPD3, SMPDL3B, SMTN, SMYD3, SNAPIN, SNRNP25, SNTA1, SNX10, SNX5, SORD, SORL1, SOWAHA, SOX8, SP6, SPAAR, SPIRE2, SPNS2, SPNS3, SPOCD1, SPON1, SPON2, SPR, SPRY1, SPTBN2, SPTLC2, SPTLC3, SRPX, SRRM3, SRSF7, SSTR5, ST14, ST3GAL4, ST3GAL5, STAP2, STAT5A, STAU2, STC1, STING1, STK36, STMN1, STN1, STON2, STRA6, STUB1, STXBP4, STYX, SUCLG2, SULF2, SULT1A1, SULT1A2, SULT1A3, SULT1C2, SULT2B1, SUMF1, SUMO1, SUOX, SYCP2, SYDE2, SYNGR2, SYNPO, SYTL2, SYTL5, TACC3, TAOK3, TAP1, TAP2, TAPBPL, TBC1D1, TBC1D10A, TBC1D4, TBC1D9, TBX6, TCAF1, TCEA3, TCF7L1, TCIM, TCIRG1, TCN2, TCTN2, TDRD7, TEDC2, TESC, TEX15, TFDP1, TFEB, TFF2, TFF3, TFRC, THBS1, THBS2, THEM6, THOP1, THRA, THSD7A, THYN1, TICRR, TIMELESS, TJP2, TJP3, TK1, TLR4, TM4SF1, TM4SF18, TM4SF20, TM4SF4, TMCO4, TMED4, TMEM106C, TMEM109, TMEM123, TMEM129, TMEM132A, TMEM139, TMEM140, TMEM143, TMEM144, TMEM14A, TMEM150B, TMEM151A, TMEM160, TMEM161A, TMEM205, TMEM37, TMEM53, TMEM54, TMEM63A, TMEM63B, TMEM94, TMIGD1, TMPRSS2, TMPRSS3, TMPRSS5, TMT1B, TMTC1, TMX1, TMX3, TNFAIP2, TNFRSF18, TNFRSF21, TNFSF10, TNFSF13, TNFSF15, TNS3, TOB1, TOMM40L, TOP2A, TP53I11, TPCN1, TPD52, TPD52L1, TPI1, TPX2, TRANK1, TRAP1, TRAPPC14, TRAPPC9, TRIB2, TRIM14, TRIM29, TRIM62, TRIM69, TRIOBP, TRPT1, TSC1, TSKU, TSPAN1, TSPAN15, TSPAN3, TSPAN33, TSPAN8, TTC13, TTC39A, TTC9C, TTLL1, TTLL12, TTYH3, TUBA1B, TUBB, TWF2, TXNDC17, TXNRD1, TXNRD3, TYMS, UACA, UBE2C, UBE2D4, UBE2L6, UBE2T, UGT1A1, UGT1A10, UHRF1, UNC5A, UNC5B, UNC93B1, UNG, UPK3B, UQCR11, UQCRQ, UROS, USP13, USP18, USP30, USP54, VANGL1, VCAN, VGLL3, VIL1, VIPR1, VOPP1, VSTM2L, VWA1, VWA8, WARS2, WDCP, WDR76, WFDC3, WLS, WNK4, WNT10B, XDH, XPA, ZBED2, ZC3H12D, ZCCHC4, ZDHHC12, ZDHHC13, ZDHHC14, ZDHHC20, ZDHHC21, ZDHHC3, ZFP36L2, ZFP64, ZFP69, ZFP69B, ZG16B, ZHX3, ZMYM3, ZNF138, ZNF175, ZNF2, ZNF219, ZNF234, ZNF300, ZNF362, ZNF467, ZNF488, ZNF521, ZNF569, ZNF692, ZNF703, ZNF860, ZWINT
